Paper: PMC10605269
Gene lists read by software from the paper's tables and supplementary files (Rummagene). Names were converted to human gene symbols, whatever the organism studied; row order is not kept.

Column: cells-12-02425.nxml--Gene
Caption: and we thus found the genes that show a high positive correlation with PRMT5 (**Table 2**)  Genes co-regulated with PRMT5. All genes in the OSCC RNAseq database were analyzed for the correlations of their expression with that of PRMT5. r: Pearson’s correlation coefficient; p: p-values adjusted using Bonferroni correction; cytoband: information from DAVID (https://david.ncifcrf.gov, accessed on 2 September 2023). Genes linked to DNA repair activities are in bold. The entire list is shown in Table S1. * and **: Pearson’s correlation coefficient tests. * p < 0.01, ** p < 0.001APEX1NGDNIPO4OXA1LSUPT16HC14orf119PSMB5GMPR2PARP2METTL3TOX4AP4S1
Genes (10): BRCA1, BRCA2, NHEJ1, PRKDC, PRMT5, RAD51, RAD51AP1, XRCC4, XRCC5, XRCC6

Column: cells-12-02425.nxml--Gene_Symbol
Genes (12): AP4S1, APEX1, C14orf119, GMPR2, IPO4, METTL3, NGDN, OXA1L, PARP2, PSMB5, SUPT16H, TOX4
